Paper: PMC7174427
Source: Rummagene, which extracts columns of genes from supplementary tables. Genes are given as human symbols even where the study used another organism, and not in the table's order.

Column: 41467_2020_15553_MOESM7_ESM.xlsx-Blad1-Unnamed_4
Caption: 169 identified loci by prioritizing candidate causal genes in these loci (Supplementary Data 1): 18**5**  Supplementary Dataset 5
Genes (25): AKTIP, LIMK2, RMC1, ATXN7L2, AFF3, THOC5, SYPL2, DDX42, PRKG2, EIF3C, TUFM, CSE1L, FKBP1B, PFN4, VKORC1, RPS26, PRSS53, SMARCD2, SUOX, EXT1, ZNF668, PRMT6, PIK3IP1, EDEM3, TMEM52

Column: 41467_2020_15553_MOESM5_ESM.xlsx-Blad1-Unnamed_31
Caption: behaviour were studied: leisure television watching, leisure computer use and driving. The GWAS revealed 19**3**  Supplementary Dataset 3
Genes (246): GRIA1, CSH2, CPNE8, IKZF4, ASCC2, GRM8, DENND1B, NOL4, APOM, HRK, VWC2L, ERBB3, SGSM2, BLK, CELF4, CCDC121, BSN, ZNF664, AIF1, TUFM, QTRT1, HPR, AFF3, PKD1L3, RSBN1L, TMEM60, SLC4A1AP, CILP2, DDX42, PPP3R1, ARID5B, TSNARE1, CTF1, HTR1A, ARID5A, PACS1, FBXL19, KCNN2, KAT8, RPS26, CSE1L, SUGP1, PTCH1, MPHOSPH9, DPYSL5, XKR6, MPV17L2, ZNFX1, FKBP1B, BABAM2, PRDM16, BORCS8, AK5, SLC44A4, BCL11A, GATAD2B, DNM2, NOVA1, TOP1, INO80, CRB2, HLA-C, PITPNM2, FAM167A, ZBTB9, GATAD2A, PRRC2A, CADM2, TSC1, CILP, TRAPPC12, PCDH17, PCDH15, ZKSCAN5, CCDC92, PMFBP1, HP, ERAP1, NFIX, STX1B, SLC44A2, INVS, PHTF2, GIPC2, ATAD2B, SYPL2, LRFN2, IL27, TRANK1, MMS22L, BAHCC1, ITGAM, CDH6, ISL1, ERAP2, EXOC4, SOX5, GCKR, CYP3A5, MLLT10, DPP4, GABRR1, MSRA, VKORC1, NSUN3, FUBP1, FOXP1, ELAVL2, ZBTB16, IRF1, GATA4, THOC5, TCF4, BCHE, CFAP74, PRKG2, HORMAD2, SH2B1, WRN, ATP2A1, EDEM3, SLC22A4, POU3F2, ZSWIM6, CDK2, PRSS53, PINX1, DENND1A, DNAJB4, CACNA1I, GADD45G, TM6SF2, KCNB2, KDM4A, ARPC1A, KCNK3, SBK1, RASGEF1B, CDH4, RMC1, PREX1, ZZZ3, ADCY2, LCORL, LEMD2, ZNF804A, ZNF512, SLC22A5, MICA, AKAP10, RWDD3, CNIH2, NMUR2, COMMD7, ALG10B, MON1A, NIBAN1, STAU1, PSCA, KLHDC8B, CRB1, CAMKV, FNIP2, HNF4G, HLA-B, ERP44, PTPRF, TANK, DENND4B, DAG1, GPANK1, ST3GAL3, SLC22A2, NFIA, DNAH10, SMARCA4, PBX4, NEMP2, AUTS2, LMAN2L, MAP3K3, CTBP2, RBM6, ABCB9, EYS, HTT, SLC39A1, PDSS2, OLFM4, SGIP1, MGAT3, LINGO1, ZNF789, ELOVL7, SBNO1, SUOX, MTMR9, WDR19, SPECC1, MVK, MTMR3, HMGA2, ZNF101, DRD2, CACNA2D2, C4A, MST1, SLC17A2, GNB1, IL5, NCAN, STAT4, SLC26A7, LIMK2, SLC39A8, ZNF608, NTM, SPATA31H1, HIVEP2, CYB561D1, NPC1, MNT, FDFT1, KLB, INKA2, CABCOCO1, GBF1, ATXN2L, MEF2C, STX17, ZDHHC22, PRMT6, AP1G1, IP6K2, ILF3, SMG6, RBM5, C1orf53, TET2, H1-3, MAFB, BRWD1, DNMT3B, NOL4L, AKTIP, LPAR2

Column: 41467_2020_15553_MOESM3_ESM.xlsx-Blad1-Unnamed_18
Caption: A GWAS of sedentary behaviours was performed in 408,8**1**  Supplementary Dataset 1
Genes (12): ANAPC4, CRB2, ANKK1, GLRX2, RBL2, PHTF2, NPC1, CTBP2, ZNF646, RIT2, TET2, PIK3IP1

Column: 41467_2020_15553_MOESM3_ESM.xlsx-Blad1-Unnamed_19
Caption: A GWAS of sedentary behaviours was performed in 408,8**1**  Supplementary Dataset 1
Genes (40): PPP3R1, BCL11A, NRXN1, FBXL17, GLCCI1, MCHR2, ELAVL2, CELF4, ARB2A, TRANK1, PCDH17, CA10, OPCML, LRFN2, PPP2CB, PDE4A, B3GALT2, MEF2C, TPM3, SLC35E2B, ZBTB20, ZNF804A, GLS, TENM2, RSBN1L, TTLL11, RUNX1T1, LINGO1, CGGBP1, FOXP1, SMARCA2, NCOA1, SOX2, DENND1A, CADM2, ZSWIM6, BTBD3, RELL2, ATXN2L, SGIP1

Column: 41467_2020_15553_MOESM3_ESM.xlsx-Blad1-Unnamed_21
Caption: A GWAS of sedentary behaviours was performed in 408,8**1**  Supplementary Dataset 1
Genes (155): LINGO1, HELZ, ARID5B, TTLL11, SOX2, BTBD3, ZBTB16, TANK, P4HA2, PRMT6, PRR20A, DMRTA1, HTR1F, SPAG16, FOXP1, ARMH3, NGEF, BRWD1, RORA, ISL1, HTR1A, LCORL, TET2, LRPPRC, SMARCA2, YWHAB, HMGA2, GADD45G, ADCY2, MLLT10, POU3F3, ANAPC4, ERCC8, NSUN3, IPO8, FHIT, AUTS2, SGIP1, PCCA, MFSD6, ELAVL2, KCNJ3, BCL11A, PDE10A, CACNA1I, SLC4A3, NFIA, PPP1R3A, HNF4G, SCLT1, MTA3, PTCH1, BAHCC1, DENND1A, ONECUT1, ZBTB9, CWH43, RUNX1T1, RMC1, KCNN2, TLR4, RGS12, SLITRK6, FUBP1, RBL2, CELF4, MED27, FREM1, HIVEP2, FKBP1B, ANKK1, EXOC4, ST3GAL3, PMFBP1, TESC, TSNARE1, TENM2, FBXL17, FARP1, GRM8, SORT1, DNMT3B, PCDH17, CA10, CADPS, ZBTB20, SPMIP2, LRFN2, NRXN1, FHIP2A, TPM3, GLCCI1, DAG1, ZNF608, SOX11, SLC39A8, SUOX, RIT2, NOVA1, PPP3R1, ARAP3, COX6A1, RASGEF1B, BRINP3, CACNA2D3, PURG, WWC1, GATAD2A, TRANK1, EXT1, FHIP1A, TMEM182, ZNF804A, RSBN1, MMS22L, PACS1, ARFGEF2, MEF2C, CHP1, CADM2, BCHE, EMP1, PDSS2, CTBP2, PCDH15, TEX36, SRSF12, VWC2L, DOCK3, TCF4, DPYD, PRIMA1, SEMA6D, MLN, CEP57, MCHR2, AKAP10, AFF3, ARB2A, ILF3, TRAM1L1, SIL1, KHDRBS2, SOX5, CPNE8, CDH4, HTR4, ST6GAL2, SLC4A10, NTM, EDEM3, EPN2, ABHD16B, RWDD3, XKR6

Column: 41467_2020_15553_MOESM6_ESM.xlsx-Blad1-Unnamed_44; 41467_2020_15553_MOESM6_ESM.xlsx-Blad1-Unnamed_52
Caption: lead variant, 19 unique coding variants in LD with sedentary behaviour variants (Supplementary Data **4**)  Supplementary Dataset 4
Genes (23): NEFH, ANKK1, TMEM52, CFAP74, NPC1, PIK3IP1, RBL2, MST1, CCDC92, ZNF646, THOC5, ANAPC4, ZNF789, BSN, GPX1, ATXN2L, PHTF2, SH2B1, CRB2, RIT2, CTBP2, GLRX2, TET2

Column: 41467_2020_15553_MOESM8_ESM.xlsx-Blad1-Unnamed_4
Caption: We explored the potential biology of the 1**6**  Supplementary Dataset 6
Genes (1165): GHITM, ORAI3, DHFR2, VRK2, PDE4A, LRFN2, SOD1, TEX29, TRIM37, B3GNT9, DEPDC5, EPB41L2, USP19, ADGRB3, EXOC4, KIF20A, SLC23A1, WDR76, KCNC4, LPCAT4, PRKAR2A, E2F4, PRR14L, GLRX2, HEXIM1, NF2, CD34, VWA3B, PCDHGB6, CREB1, USP7, OGA, EPN2, TOB2, IK, ZNF664, MAP3K3, LAMTOR1, EEF1AKMT3, CYB561D2, TEX9, NAA80, ERP44, CDC73, COX5B, DOCK3, ARFGEF2, RNF43, CSE1L, KLHL29, MAU2, BCCIP, NEUROD6, SEC63, RBL2, VCAM1, NOP14, CDH9, ZNF747, NTAN1, GLS, EXT1, LGSN, TLR4, INPP1, AP5B1, TMEM192, MZB1, ERAP1, HDGFL3, KCTD16, CISH, LRRC51, SMIM15, HMGA2, CCDC51, HOMER2, SYT4, IL18BP, CTBP2, PCDHGA1, SLITRK5, YIF1A, ZSCAN25, NPC1, GATC, CPNE7, KDM1A, PLCL1, GALNT16, ARAP3, ZNF800, PCDHB5, GABRG1, EMP1, LSMEM2, DYDC1, HTT, OIP5, ANAPC4, DTHD1, METTL1, NIBAN1, GMEB1, NUP210L, CEP57, PPM1E, SNU13, FAM178B, GKAP1, POT1, SUGP1, UBE2E2, QTMAN, DLG2, FAM120A, PNO1, ZNF280D, SSBP4, MSRA, GRK4, BAG5, TTC12, YTHDF2, PRMT6, ELMO3, UQCRC1, CAST, TMPRSS15, DIAPH1, FANK1, UQCR10, ZSWIM6, STRC, SUPT4H1, GRB10, MTMR3, NDUFAF3, ZCCHC4, C15orf40, ZRANB3, SMARCD2, PAM, P4HTM, BUD13, FZD7, GPR75, BCKDK, POLE, SYTL2, STX4, GPR62, FHIP2A, FTSJ3, LONRF1, DAG1, MMP21, RTN4RL1, RSRC1, CELF1, CYP27B1, PTGER3, PRSS8, XKR6, PTPRT, ZBTB38, SPICE1, PKD2L2, SNPH, MAN1A1, SLC39A13, METTL13, ARFRP1, DNAJB4, MACROD2, CES4A, FAM76B, APOC1, KCTD19, SEPTIN4, MARK3, MAPRE1, JMJD6, SLC4A9, SRA1, CRIM1, AUTS2, AK8, TAT, NEMP2, CNOT12, PMFBP1, TRADD, RBM23, UBXN4, TMEM52, ZRANB2, ATXN7L2, METTL22, ABHD16B, SEMA6D, RRP9, PCDHGA11, SNTG2, PPP2CB, LTAP1, CTF1, NOSIP, ZNF385D, RFX7, SPATA19, KIAA1671, XRCC6, THRB, LMO3, SLC22A5, ZBTB16, MTMR2, SPTSSB, CD19, AJUBA, MNS1, HIPK3, PCDH15, ITPRIPL1, SPATA18, TP53BP1, BTBD3, CAMTA1, RRP7A, NOVA1, NUSAP1, EP300, ATG16L2, JAM3, ONECUT1, PIK3CB, ISL1, TMCO6, FBXW4, PRIMA1, AJAP1, CDH4, LIMK2, MON1A, RHOA, TEAD1, C3orf62, PACS1, SLC45A1, IQCF5, PRRG2, LAT, RNF123, CRB1, LIMD2, PTRHD1, FAM167A, CENPO, DCUN1D4, ADGRB1, IQCF2, OS9, GNPDA2, GGT5, TP53I3, ELL, JPH2, ZPBP, RPF2, MTRFR, PDE10A, CCDC89, FPGT, ZKSCAN5, CELF2, PAIP2, LSAMP, SCARB2, TEX15, STX1A, MARVELD3, PHF2, LIPT1, ANKRD36, NCOA6, BAMBI, PPIP5K1, UMAD1, LRATD2, LPIN3, MYOT, TSSK6, ARMH3, TRAM1, GADD45G, NDUFAF1, LUZP1, AMBP, RBM5, CSH2, TRAM1L1, KDM7A, NEDD1, BUD31, NEGR1, C3orf38, WDR64, CHD6, RCN3, CYP7B1, KLC1, SMIM30, ENOX1, PCDHB3, ZNF608, LCT, NPM3, TUSC2, NUPR1, RELL2, STAC3, ATP2A1, NGFR, EIF4ENIF1, POLR3H, SNRNP200, NCKIPSD, SLC6A17, MITD1, MYO1H, PRXL2A, TMEM151A, FIGN, BOLL, LARGE1, MACIR, APEH, CACNA2D2, GIGYF2, PIGU, THSD7B, CLN3, FAM53C, GSR, DYDC2, KIAA0825, CACNG4, DPP4, PINX1, GRIA1, TOM1L1, ABCA2, SORT1, RTF1, CA10, CEP95, OTX2, TSHZ3, TRAPPC12, EXD1, DGKA, PSMB5, SYT1, GFRA3, DPH2, ARID5A, GATB, COMMD7, CELSR3, RP1L1, TRIAP1, PEDS1, TUBD1, CCDC47, NTNG1, EIF5B, SIL1, C2orf92, B4GALT2, F13A1, NOX3, RO60, TMEM115, NCAPG, NFATC2IP, WAC, SLC22A4, SLC2A13, NCOA1, TYK2, FAM228B, ZEB2, MAPK12, ATXN2L, TESC, KLHL3, KCTD10, RABEP2, NT5DC3, HARS1, CCDC134, TNPO1, CPEB2, MDGA1, VMP1, AGTPBP1, RMC1, S1PR5, DCAF7, ARB2A, BRD3, PHAF1, MRPL43, MOB4, GRAPL, PPP2R2D, ZGPAT, SRSF9, LCMT2, ESYT3, BSN, B3GALT2, NFIA, ECSCR, RASGEF1B, MAP1LC3A, ST6GAL2, CSTF3, UBXN2A, PCBP4, SLC26A7, TM6SF2, ZAP70, ZZZ3, ANKHD1, TMED1, RWDD3, RFC1, LRRC66, ATG7, PLSCR1, HDAC3, MPHOSPH9, CTNNA1, CYP3A7, CWH43, SKIDA1, SGF29, NADK, JADE2, KCNIP2, GPR88, RAB2A, CDC23, FER1L5, PMM1, KAT8, REV1, ARID5B, AKAP6, HSD3B7, AVIL, TOP1, ANKLE2, CENPW, ACO2, PGAM5, PRR12, GGT7, DIAPH3, KLHDC8B, C3orf18, TRANK1, SUSD2, GRIN2A, NUP54, PFKFB4, INHBC, CABP7, CEP70, CFAP74, DNAJC1, HNF4G, CACNA1S, AMD1, ZNF394, TSNARE1, HYAL2, KANSL3, CILP2, APOBR, BCL11A, IMPDH2, CRB2, RPS6KB1, GAS7, TEX10, HIBCH, SLC25A20, NEFH, CREBZF, GPR12, ERCC8, SLF2, CALN1, HSF5, UBE3B, ASCC2, GATAD2A, XYLT1, PDIA3, PTH2R, SRSF12, BNC1, LY6H, TRMT61A, HSF4, ARHGAP20, GNAI2, SORCS2, SPATA24, HSPD1, PCDHGB7, REEP3, TUG1, DRD2, STK4, GIPC2, TMEM161B, ADCY2, SOX11, RNF10, ITCH, NXPH2, CNIH2, ZC3H7B, RAD21L1, PITPNM2, RGS12, AP1G1, CSDC2, MLIP, CDC37, KIT, TRIM33, PCDH1, DISP3, WNT8A, ZCCHC2, ELOVL7, TRUB1, RAPSN, ELAVL2, DMRTA1, CABIN1, RASA2, PPIP5K2, ISYNA1, QTRT1, ATAD2B, DPCD, COX15, MMAB, CYP3A5, TSPAN31, CIAO1, SYNE1, RBPMS, PDLIM4, TM6SF1, FHOD1, LYG1, NEK7, GABRA6, FAT3, KLB, DUSP26, UCHL5, EGLN3, TEX264, ROBO1, SPPL3, RPS6KA2, CDC14A, MIB2, CCDC18, ZNF804A, TCF12, C1QTNF4, SPMIP2, SPECC1, TCTA, DPYD, GATA4, ARTN, DENND1A, PFN4, LYG2, DNAJC18, DALRD3, GIN1, SPI1, PCDH17, PISD, TOX, GPR37, MRPS27, SORCS3, AMIGO1, CFAP44, MBOAT1, ANXA11, ZNF789, RBFOX1, PRKACB, OVOL1, GABRB2, ADCY3, CPSF4, FAF1, DAGLA, CELF4, PHF21A, NRP1, PPP3R1, ATP5MF, PSRC1, REDIC1, TMEM126B, CSPG5, QNG1, TMEM225B, MMP2, TMEM131, ARPC1B, TEX46, NDUFAF2, TMEM182, PCCA, CAMK1G, GABRR1, CYP2J2, ARPC1A, MGST1, TEF, RERE, GEMIN2, CCDC24, RBM6, HOOK1, ANKRD44, PTPRF, ABHD14A, MTMR4, PTPRD, LACTB2, FGF8, CGGBP1, IL27, FAIM, YWHAB, STARD10, FURIN, AGBL2, BCL11B, SCAF4, MAPK11, ITGA4, MFSD6, MFAP4, RANGAP1, NOL3, DDX42, SLC39A8, C8orf74, EFNA3, PHF5A, GP1BA, BRWD1, PDSS2, KCNH6, DEPDC1B, CACNA2D3, HARS2, CHAC2, DDX5, KBTBD4, MAT1A, CHAC1, ZNF521, UBAP2L, PHACTR4, CSMD1, SLC9A9, GPM6A, MLLT10, EFNA1, NECTIN2, AGAP2, NTM, QRICH1, IPO8, KCNH1, BRD3OS, SCLT1, RAD51C, BUD23, CACNG1, R3HDM2, APC, ERLEC1, REEP2, EDEM3, RNFT1, C14orf93, SLC35A4, VGLL4, APOE, KIF21B, CREBRF, FHIP1A, ZMAT5, SOBP, ZNF646, SLC30A5, TRNAU1AP, MEGF11, SLC9A5, STXBP1, ZHX3, QKI, KDM3B, QARS1, MAPDA, ZNF821, ABHD14B, NUMA1, IP6K2, PCDHB4, CUTC, TXNDC9, ERBB4, SGCB, TGM5, HORMAD2, HIVEP2, SETD1A, CHD7, MTF2, BCL7C, SLC50A1, TOMM40, GNAT1, POU5F2, PLXNB1, NIPSNAP1, FNDC10, STX1B, SMYD3, TTBK1, MANF, LRRIQ3, DTNA, FBXL19, PTPMT1, POM121L12, TFEC, INAVA, SLC26A6, MXRA7, USP33, PDXDC1, ARHGAP15, SOX2, PLCG1, SF3B1, ANAPC15, DNAH5, STAT1, FRMD5, EPHA3, NDUFA2, MAP1A, UBE2K, HNRNPA0, ADD1, ZSCAN29, MCM6, ACTN1, FAM13B, FREM1, FLT3LG, CTNNA3, PTCD1, MYRF, NMUR2, CACNA1I, SNX16, WDR6, KCNJ3, APLNR, GH2, COL7A1, CWF19L2, PATJ, TMEM127, SPACA9, TSPAN14, RSBN1L, BRD8, TSFM, MEI1, IQCF6, TANK, SEC61G, HNRNPK, MED27, RELN, BLK, EXOC3L1, TLE4, SDCBP2, STAB2, MNT, SLC2A4RG, TSLIG3A, IPO11, WDR55, GJB5, ZNF654, CDH6, STARD7, MAPKAPK3, GTF2E2, CNTNAP2, CSRNP3, MAST4, LINGO1, CHCHD3, BHLHE22, CBFB, KLC2, PLEKHG4, SHISA5, ZNF655, SIDT1, STK39, LONRF2, PURG, CUX1, TUBGCP4, PCDHGC4, ENTPD7, PSME4, TYRP1, ART3, DNAJC5, PDAP1, GNB1, CPNE8, MAS1, MATR3, TENM2, ST6GALNAC1, LAMB2, SATB1, NREP, ZNF768, DHX32, VSNL1, PSMC3, GRM2, SCN2A, MTCH2, SAMD9, RPS11, COQ10B, HTR1F, NAB1, RAB3GAP1, DCAF16, XNDC1N, ERBB3, SF3B2, FARP1, PIK3IP1, AK5, IFRD2, PRMT5, ARAP1, MAPK7, THAP5, DYNLL1, ABCC2, DNAJC30, PTCH1, FAHD2B, ACVR2A, B9D1, NME5, BANK1, ATP6V0B, AFF3, LMCD1, TWNK, KCNIP4, POLG2, BCHE, SPNS1, NCAPH, DYNLRB1, RAD54L2, FCGRT, RORA, SLITRK6, SH2B1, LY6D, MAP4, TPM3, ACTR1B, CHP1, RFTN2, GLCCI1, TBC1D5, DHX30, ILF3, HEXIM2, IQCF3, OPCML, ARHGEF25, PLK2, MARCHF10, PHLPP2, TUFM, CAPRIN2, TPD52L2, PIK3C3, DNAH10, MVK, SUOX, HEMK1, FAM120AOS, RAB11A, SMLR1, SEC23A, TTLL11, AKAP10, DPM3, TET2, LRPPRC, LCORL, CPLX2, HELZ, NRXN1, FOXP1, ZBTB46, NFIC, ST3GAL3, CEP126, MAP1B, SLC6A9, NOL4, IPO13, DR1, COQ5, SNORC, RUNX1T1, R3HDM1, LZTS2, PM20D2, DRG1, PCDHGC3, PDIA6, DARS1, PARP3, CHORDC1, XPNPEP3, CDC25C, FCHSD2, SPAG16, LIPC, OLFM4, INVS, UBA7, SKA2, SOX5, CYB561D1, CD28, BNIP1, DENND1B, NUP160, TAFA1, TP53INP2, SCAF1, CATSPER2, DUSP2, ARIH2, ZBTB20, NGEF, SGSM2, ABCA13, ATP2B1, CADM2, SFI1, PNN, STAT4, NEXN, MST1R, PRSS55, PTPRS, DPP10, CCDC92, ZMYND10, IST1, CDK4, CHST10, RASSF1, AP3B1, IHO1, CALML6, LRRC55, PNRC1, NICN1, SEMA3B, USP47, IQCF1, TMEM208, EBF2, NDUFS3, SLC44A2, POLL, USP4, ACBD4, TGM7, MFAP1, PATZ1, CHADL, POP5, SYPL2, NPAS3, WRN, PSMC5, INO80, TEX14, MARCHF9, P2RX2, AMT, LINGO2, FES, SMARCC1, GRM8, RAB1B, PTCD2, MORC2, MTMR9, CEP85L, PLCD3, CDKN2C, KCNJ13, MCHR2, ZNF618, FUBP1, ZMAT2, NCAPD3, DESI1, RARRES1, KDM4A, C1QL1, USP34, HTR1D, AKT3, TMEM126A, EYS, WDCP, POU3F2, FNIP2, PSMG1, NPDC1, CNGA3, CD79B, CXCR4, PLA2G3, REEP5, AKTIP, TSGA10, NMT1, HTR1A, XPO1, PCDHB2, SOX6, L3MBTL2, SMARCA2, STEAP1, TCF4, SEMA4G, DMRT2, MAD1L1, DCAF1, CKB, MIGA1, CERS6, SULT1A2, THOC5, ZBED8L, CD14, RNF185, HSPE1, DND1, FHIT, P4HA2, INKA1, PCDHGC5, TRAPPC6B, SOX7, SLC38A3, PDE4D, PSMA5, FNBP4, ATXN1L, BTBD1, KRTCAP2, IKZF4, ZNF668, SPATS2L, TACO1, B4GALNT1, SMIM21, VKORC1, MEF2C, RCC1, CADPS, CAMKV, RRAS, CAMK1D, WWC1, TMED5, MARS2, FOLR3, MATCAP1, FUT7, SEMA3F, UROS, BNIP3, ZNF326, KCNB1, PPA2, SLC75A1, SF3B6, DNMT3B, PCDHGA10, KEAP1, TRAIP, HTR4, DKK3, NEURL3, DNM2, SGIP1, TAF12, TMPRSS3, RMI1, FBXL17, TMEM132E, MYBPC3, TLE3

Column: 41467_2020_15553_MOESM8_ESM.xlsx-Blad1-Unnamed_5
Caption: We explored the potential biology of the 1**6**  Supplementary Dataset 6
Genes (1151): NAB1, AK8, NPDC1, ANKRD36, PFN4, TCF12, PRR14L, ZNF521, LYG2, GPR62, YWHAB, GP1BA, ARHGAP15, TCTA, ITCH, TAT, COQ10B, HTR4, CDC23, MARCHF9, ZBTB46, MTCH2, ZZZ3, SEC63, CEP70, FER1L5, UBE3B, CACNG4, L3MBTL2, TUSC2, ACO2, SPTSSB, FOLR3, PCDHB3, MORC2, STAC3, JPH2, NUPR1, CNGA3, ADGRB1, TACO1, ARPC1B, PLCG1, MYOT, CENPO, CCDC18, PLSCR1, POLR3H, PRMT6, VCAM1, GRIA1, USP47, BTBD1, MFAP1, HSF4, TMEM126A, C2orf15, SNRNP200, RORA, F13A1, TTBK1, CELSR3, KCNH1, TMEM151A, BRWD1, RMI1, SUSD2, HEXIM1, GADD45G, CSRNP3, CSPG5, RPS6KB1, NICN1, DR1, DYDC1, PSMG1, APOBR, THAP5, SPNS1, SMIM15, PLCD3, DENND1A, ZSCAN29, MARVELD3, ART3, CHST10, OTX2, PDLIM4, SCN2A, UBE2E2, MAPK7, SLC38A3, GNAI2, HEXIM2, POLE, WNT8A, FAHD2B, RUNX1T1, LAT, CA10, ZNF280D, CFAP44, CKB, ANXA11, IQCF3, LCT, PINX1, NEDD1, PCDHB2, PIGU, XKR6, PDIA6, HSF5, MATR3, SCARB2, PPIP5K2, RAD21L1, GRM8, RHOA, PIK3CB, PPP3R1, MNS1, DHX30, RCN3, ADGRB3, LONRF2, REDIC1, MXRA7, SORCS2, PHACTR4, RWDD3, LGSN, RTF1, PSME4, TRAPPC6B, XPO1, SLF2, CALN1, GHITM, FHIT, CDH9, ONECUT1, B3GNT9, RNF10, QRICH1, NEMP2, REEP3, GNB1, NCAPG, BAG5, PTPRD, DUSP2, TCF4, AKT3, BNIP3, EP300, MARCHF10, TRMT61A, STK39, FPGT, NUP210L, SPI1, ZNF789, LSMEM2, PTGER3, PEDS1, SFI1, TSPAN14, TOMM40, RFX7, SLC39A8, DHX32, STX1A, USP34, EBF2, PRR12, SLC2A13, ARID5A, TEX14, VGLL4, PTPRT, AP3B1, SCLT1, POP5, KCTD16, ERBB4, PCDHGC5, RRP9, KCNC4, KCNJ13, KRTCAP2, REV1, GIN1, HOMER2, ZNF646, ZNF394, MAPK12, ELMO3, SEPTIN4, SLC9A5, CLN3, P4HTM, HSPD1, PCDHB4, SETD1A, ARMH3, KCNIP4, PRKAR2A, NEK7, LSAMP, PDE4A, EPN2, FGF8, BRD8, HSPE1, TM6SF1, PCCA, SLC35E2B, SF3B2, MON1A, TMEM192, FOXP1, BNIP1, MAP3K3, TYK2, CCDC92, MAPKAPK3, HTT, ZHX3, DUSP26, R3HDM1, FBXL17, RANGAP1, KDM3B, DPCD, LAMTOR1, FAM76B, HELZ, MTMR4, ANAPC15, KLB, CCDC89, GATA4, GALNT16, TNPO1, MIB2, NRXN1, CHD6, LTAP1, ZNF608, PCDHGA10, EIF5B, ZMAT2, ST6GAL2, LUZP1, ACTN1, WRN, NEUROD6, DMRT2, NRP1, EIF4ENIF1, GATAD2A, STRADA, SYT4, RPS6KA2, IQCF5, LRFN2, UBAP2L, CD19, MTMR3, TMEM182, PCDHGC3, ESYT3, TMCO6, COQ5, NFIA, TOM1L1, DDX42, APOC1, SOX2, EPHA3, RERE, FAM120A, E2F4, PPIP5K1, FZD7, AKAP6, HORMAD2, MRPS27, NUMA1, DHFR2, KCTD19, SEC23A, MVK, ANKLE2, LRRC66, MGST1, CACNG1, HIPK3, TGM7, GABRB2, ADCY3, TLE4, GPR88, PGAM5, DCAF16, CSH2, PKD2L2, CPEB2, STK4, KCNH6, PPM1E, ZAP70, GPM6A, ST3GAL3, SCAF1, RARRES1, TRNAU1AP, CELF1, KDM4A, KCNB1, FARP1, B4GALT2, SLC30A5, RASA2, GRIN2A, RBM5, CHORDC1, RAB11A, CDC14A, AUTS2, CWF19L2, GMEB1, DKK3, GLRX2, ITPRIPL1, CRIM1, PCDHGA11, PAIP2, ECSCR, PSMC3, STX4, MMAB, CDC73, WWC1, RNF123, UBE2K, TP53INP2, GATB, CSDC2, MARS2, AMD1, SUGP1, TRIM37, TTC12, RO60, NT5DC3, CHAC1, PTCD1, EYS, CYP3A5, HSD3B7, CPNE7, GPR37, PTRHD1, DRD2, IST1, YIF1A, TRADD, NUSAP1, TLE3, TAF12, DPP10, SAMD9, PSRC1, EXT1, NDUFS3, RAD54L2, PNRC1, SF3B1, TMEM127, NCOA1, RSBN1L, STAT4, STXBP1, TTLL11, PIK3C3, PPP2R2D, ISL1, CDC37, CES4A, TSPAN31, KLHL29, RABEP2, CABP7, TP53BP1, DCAF1, AMT, NTAN1, MIGA1, ZEB2, LRRC55, PSMB5, C1QTNF4, DLG2, BLK, SMIM21, PIK3IP1, RRP7A, CAMK1G, ASB3, DNAJC18, SLC44A2, CEP95, CAMKV, CALML6, UROS, FBXW4, AJAP1, MAP1LC3A, RNF43, IPO13, USP19, DYNLL1, DDX5, ATAD2B, RBM15B, MFAP4, PDE10A, DIAPH3, BCL11B, PAM, CELF4, FNBP4, FCHSD2, TMEM115, WDR6, EXD1, IL18BP, NCKIPSD, ARAP1, NIPSNAP1, EPB41L2, AK5, GIPC2, KCTD10, TRAPPC12, CADM2, BAMBI, USP4, TUG1, CNTNAP2, INPP1, ARFGEF2, ZKSCAN5, CILP2, ZGPAT, MAU2, COMMD7, PCDHGB6, ZNF326, NREP, DNAH10, MLLT10, PCDH15, HTR1F, AFF3, KIT, RBFOX1, C14orf93, CTNNA3, STARD7, RBM23, NCAPD3, PACS1, NMUR2, CHCHD3, HNRNPK, KIAA0825, DPP4, HEMK1, TESC, BCL11A, TEX9, FAT3, MMP2, ARB2A, TUFM, TRIM33, CGGBP1, KBTBD4, MTMR9, TMED1, NCAPH, USP7, TMEM161B, DMRTA1, PDE4D, IPO8, GJB5, DGKA, ROBO1, RASGEF1B, SLC26A6, IHO1, DND1, TMEM126B, ABCC2, FCGRT, ANAPC4, POT1, SMARCC1, RFTN2, ABHD14A, FES, HTR1D, QTMAN, FAM53C, RBPMS, NECTIN2, CNIH2, POU5F2, XRCC6, ZNF385D, TET2, EFNA1, SLC2A4RG, ADCY2, ZMYND10, AMIGO1, IK, R3HDM2, SLC26A7, LPCAT4, UQCR10, FHOD1, EXOC3L1, DTHD1, CHADL, KLHDC8B, FLT3LG, NF2, TSHZ3, REEP5, PCDHGB7, CSTF3, ATG7, FNIP2, PHF21A, KIAA1671, CATSPER2, TM6SF2, IQCF6, KIF20A, CNOT12, DCUN1D4, CDH4, MAPK11, ISYNA1, ZPBP, TMPRSS15, BUD13, ERBB3, SPATS2L, NGFR, TRAM1L1, CEP126, TEX29, ORAI3, RASSF1, TRAM1, ATXN1L, OLFM4, RSRC1, SH2B1, NADK, TMEM131, TUBD1, NTM, DYDC2, FAM167A, LZTS2, MYO1H, KCNJ3, SMARCA2, GLS, GGT7, SLC45A1, MST1R, SUPT4H1, ABCA2, SPICE1, CSE1L, OVOL1, FAF1, SYTL2, GKAP1, C3orf18, SGIP1, MPHOSPH9, HYAL2, STRC, SATB1, CRB2, ELL, BRD3, CCDC134, WAC, JAM3, RAB1B, USP33, RPF2, UQCRC1, CSMD1, B4GALNT1, PRRG2, PLEKHG4, SOBP, PMFBP1, MTMR2, DAG1, DISP3, SNX16, PLA2G3, WDR55, SLC22A5, NEGR1, CISH, HIBCH, PDAP1, IKZF4, QNG1, CACNA2D2, PCDH1, APOE, MAST4, TMEM132E, SORT1, CDC25C, CREBZF, ADD1, PDSS2, ACTR1B, CAMTA1, CTBP2, FREM1, ACVR2A, UCHL5, LINGO1, SPACA9, MAPRE1, PRMT5, BUD23, MAS1, SLC6A9, TMEM208, NPAS3, AGAP2, AMBP, APLNR, LIMK2, GH2, YTHDF2, SDCBP2, TMED5, PRXL2A, THOC5, PSMA5, DNMT3B, BSN, DPH2, SYNE1, SNU13, FAM178B, MEF2C, PNO1, MAN1A1, LRTOMT, TYRP1, SOX6, TENM2, C8orf74, PMM1, TEX15, FIGN, GGT5, MAD1L1, THSD7B, AKTIP, INAVA, ADRA2B, PPA2, UBXN2A, SUOX, RMC1, PNN, NOL3, PLCL1, PDXDC1, MLIP, SULT1A2, RCC1, IFRD2, SOX7, DEPDC1B, ZNF821, CAST, LRATD2, FURIN, POU3F2, ATXN2L, VMP1, ELAVL2, GTF2E2, IP6K2, CD28, SGCB, GABRG1, SLC22A4, ABCA13, LINGO2, TEX10, NPC1, APEH, MED27, TSLIG3A, B3GALT2, TPD52L2, ZSCAN25, LRRIQ3, DIAPH1, DPM3, GAS7, MCHR2, CPSF4, ZRANB2, POLL, STX1B, XPNPEP3, ZSWIM6, SLC75A1, INKA1, SLC39A13, INHBC, KLC2, GABRR1, MTRFR, SPATA24, CD14, RBM6, KCNIP2, CUX1, ZBTB38, CRB1, PATJ, KIF21B, DEPDC5, FAIM, CWH43, ARID5B, CUTC, TSGA10, LAMB2, BCL7C, SRSF9, SOX5, RP1L1, RAD51C, DTNA, OS9, ARPC1A, TUBGCP4, PTCH1, AKAP10, PDIA3, LRPPRC, TFEC, TSFM, CIAO1, SYT1, VKORC1, LCORL, SEC61G, CCDC24, ZC3H7B, APC, POLG2, NMT1, DCAF7, NUP54, LYG1, EXOC4, ZMAT5, TEX264, RGS12, ARIH2, DOCK3, DRG1, CDK4, IL27, PHF2, RELL2, NOSIP, FAM120AOS, MCM6, TRIAP1, MANF, PITPNM2, ZBTB16, MBOAT1, NOL4, ZNF668, PRSS55, SNPH, GFRA3, RAB2A, TBC1D5, NFATC2IP, ST6GALNAC1, KEAP1, ABHD14B, PCDHGA1, CD79B, MACIR, SLC4A9, SLITRK5, KLC1, AJUBA, SLC6A17, POM121L12, C3orf38, RNFT1, CPNE8, CACNA1I, WDCP, BCCIP, PRIMA1, KLHL3, SLC50A1, CYB561D2, ZCCHC4, CREB1, CYP7B1, HTR1A, TLR4, MAT1A, EMP1, STAT1, SOX11, BUD31, ZBTB20, PFKFB4, IPO11, MYRF, NUP160, VRK2, GRB10, ACBD4, NTNG1, MAP1B, TSNARE1, EEF1AKMT3, SPMIP2, CXCR4, CADPS, WDR76, GRK4, CYP3A7, SOD1, LY6H, SGF29, DNAJC30, OPCML, PISD, SPATA19, ZNF654, MEGF11, FTSJ3, NXPH2, ERAP1, LMO3, CYP27B1, P2RX2, SLC25A20, ATP6V0B, KAT8, CDKN2C, ANKHD1, MOB4, MRPL43, HNF4G, IQCF2, TXNDC9, VSNL1, RELN, CEP85L, SLC35A4, C3orf62, GSR, CHD7, CCDC47, SMYD3, FANK1, PLXNB1, UBA7, REEP2, COX5B, MDGA1, SSBP4, ARFRP1, FBXL19, CHAC2, ZRANB3, AGTPBP1, EGLN3, GNPDA2, DNM2, FHIP1A, NDUFAF3, RBL2, BCKDK, SPECC1, ERCC8, SORCS3, ZCCHC2, THRB, SEMA3B, GRM2, NEXN, BOLL, DYNLRB1, CEP57, FUBP1, ARAP3, MATCAP1, MSRA, QKI, LARGE1, ZNF768, RPS11, MYBPC3, NOX3, LIPT1, CCDC51, MNT, BTBD3, RRAS, PTPRS, TP53I3, NFIC, SRSF12, LONRF1, SEMA3F, DNAJC1, SIL1, AP1G1, KDM1A, METTL22, SNORC, METTL13, RTN4RL1, AVIL, TMEM52, HARS1, CPLX2, EFNA3, KDM7A, RAB3GAP1, DPYD, NIBAN1, NDUFAF1, SKIDA1, NOP14, ZNF618, TPM3, LACTB2, PARP3, PRKACB, LIMD2, QTRT1, TOB2, MAP4, CAMK1D, PURG, FAM13B, MARK3, TANK, DENND1B, BAHCC1, PLK2, RAPSN, ARTN, PTPMT1, BNC1, NOVA1, MAP1A, SMARCD2, SPATA18, ZNF800, GPR12, CABIN1, DAGLA, SLC9A9, TEAD1, MAPDA, CYP2J2, CREBRF, ATG16L2, XYLT1, AGBL2, CELF2, PPP2CB, OIP5, PTCD2, ZNF655, RFC1, PHAF1, CYB561D1, NDUFA2, LPIN3, ILF3, ERLEC1, COX15, NDUFAF2, HOOK1, MITD1, STARD10, GNAT1, PCDHB5, SEMA4G, DALRD3, SCAF4, JMJD6, TRAIP, SRA1, DNAJB4, PCDH17, METTL1, CENPW, CERS6, TRANK1, SYPL2, CTNNA1, BANK1, RNF185, NEURL3, DESI1, PATZ1, PCDHGC4, SLITRK6, ARHGEF25, LIPC, HNRNPA0, TAFA1, HDAC3, SHISA5, ATP2A1, ERP44, PSMC5, CFAP74, TEF, SPAG16, ZNF804A, P4HA2, ZNF664, NPM3, TOP1, C1QL1, HIVEP2, LMCD1, ANKRD44, CD34, FUT7, SNTG2, GABRA6, ATXN7L2, HARS2, PHLPP2, NME5, BCHE, DNAJC5, IMPDH2, CBFB, UBXN4, FHIP2A, STAB2, ATP2B1, ENOX1, JADE2, COL7A1, NGEF, B9D1, PM20D2, IQCF1, ITGA4, BRD3OS, GPR75, ZBED8L, TRUB1, MMP21, STEAP1, SGSM2, S1PR5, MFSD6, INVS, ASCC2, WDR64, ENTPD7, ATP5MF, PTH2R, CDH6, ELOVL7, CACNA2D3, CACNA1S, C15orf40, VWA3B, ARHGAP20, ZNF747, MTF2, DARS1, SEMA6D, NEFH, ABHD16B, GLCCI1, SKA2, LY6D, GIGYF2, PRSS8, SIDT1, NCOA6, GEMIN2, DNAH5, TOX, PCBP4, CAPRIN2, MACROD2, TGM5, HMGA2, KANSL3, BHLHE22, INO80, LCMT2, TSSK6, EDEM3, TMPRSS3, OGA, SLC23A1, CTF1, FRMD5, PHF5A, PTPRF
